Paper: PMC6307165
Gene lists read by software from the paper's tables and supplementary files (Rummagene). Names were converted to human gene symbols, whatever the organism studied; row order is not kept.

Column: 12864_2018_5385_MOESM8_ESM.xlsx-TableS3-Unnamed_4
Caption: S2. After the combination of results, a total of 343 genes were obtained, including 2**8**  Table S3. The features of genes based on GRAMMAR-GC and RODATRIPS. (XLSX 26 kb)
Genes (242): CCDC61, MEP1A, TDRD6, XYLB, DMWD, SERINC2, FKRP, ARHGAP35, RIPOR2, SESN2, TCF19, MYO3A, ANKRD23, TADA2B, FLOT1, ALDH5A1, FNIP1, STX12, MRFAP1L1, OSBPL2, STARD7, FH, HIF3A, CIAO1, GJD4, CHML, ZNF76, SLC22A5, CDH4, CD2AP, CTDSPL, SLC1A5, JAKMIP2, GPLD1, SCGB3A2, ZNF2, VILL, NRM, ATP5IF1, PPP1R10, FGR, LMAN2L, GTF2H4, CSF2, IER3, NANOS2, PPP1R18, TRIM10, TMEM160, TDP2, SFTA2, GPAT2, MAP1LC3C, MDC1, EXO1, ACOT13, PPP5C, MINAR2, ACSL6, RCC1, SPDEF, P4HA2, ADRM1, QDPR, KIAA0232, TOP2B, GNL1, CNNM3, ZAP70, ZNF514, CARMIL1, SLC22A4, RAD50, IL13, FANCE, CNNM4, GIPR, GNG8, HINT1, BLOC1S4, RBBP8NL, PRKD2, TAF11, WASF2, DEF6, MTG2, TCP11, TRIM40, LAPTM5, DPYSL3, DMPK, DNAJC8, ITGA9, GATA5, PLA2G7, VWA3B, FAHD2A, IGFL1, TMEM131, QPCTL, NPAS1, EML2, PROM2, AHDC1, SNRPC, IL4, NCAPH, SIX5, TULP1, BLTP3A, SLC22A14, XKR8, TBC1D14, TRIM39-RPP21, RPS21, HPGD, SNRNP40, ADRA2B, FOXA3, SPINK5, THEMIS2, TRIM31, ANKRD66, GRPEL1, LYRM7, STK32A, VARS2, GOLGA4, WDR64, PARP8, PACSIN1, ADAMTS19, RCAN2, MAL, TNFRSF21, MED18, CLRN2, ATAT1, CCDC8, KIAA0319, NOVA2, FBXO8, TRNAU1AP, RSPH6A, DACT3, CYP39A1, ISL1, TMEM127, PNMA8A, RGS7, BECN2, SPINK6, IFI6, ITPRIPL1, HRH3, CFAP184, PDLIM4, SMPDL3B, SDC3, TUBB, POU5F1, ANKRD39, TRIM15, GAD2, KANSL3, SEMA4C, PPP1R8, FER1L5, CABLES2, CCHCR1, MALL, SPINK1, DDR1, PTGIR, AP2S1, NEURL3, DLEC1, FAM178B, STRN4, TRIM26, SYMPK, MATN1, SNRPD2, ZCCHC17, KMO, PHACTR4, PGLYRP1, OPA3, PTAFR, CDSN, ADGRF5, TAF4, GPR4, PSMA7, ARID5A, RARB, IL5, SCUBE3, SS18L1, CDH11, CHSY3, PPARD, ASTL, CDC42SE2, RPL10A, FAM76A, NKAIN1, LAMA5, GLRA3, FZD8, PSORS1C2, IRF1, CALM3, ACAA1, TEAD3, ADGRF1, CEP44, GMNN, OXSR1, MRPS5, MYD88, SNRNP200, SLC25A27, TAF12, DUSP2, FABP3, ACTR1B, MYPOP, RPA2, COX5B, DHX16, PUM1, TINAGL1, EYA3, MRPS18B, ABCF1, PRR3, PLCD1, IL3, PLD5, SLC22A13, ANKS1A

Column: 12864_2018_5385_MOESM7_ESM.xlsx-TableS2-Unnamed_4
Caption: 11 significant SNPs detected by ROADTRIPS, 123 functional gene IDs were identified (Additional file **7**)  Table S2. The features of genes based on RODATRIPS. (XLSX 15 kb)
Genes (95): COX5B, MALL, VWA3B, ZCCHC17, ACSL6, DPYSL3, SDC3, LAMA5, MTG2, SLC22A5, ZNF514, PROM2, ASTL, IRF1, ACTR1B, TINAGL1, CIAO1, ARID5A, ISL1, FAHD2A, TMEM131, NEURL3, CHML, SLC22A4, LMAN2L, SNRNP40, HRH3, BECN2, CSF2, CNNM3, P4HA2, CABLES2, SPINK5, PSMA7, ANKRD23, OSBPL2, CLRN2, MAP1LC3C, NKAIN1, QDPR, STARD7, TADA2B, NCAPH, CFAP184, CNNM4, MRFAP1L1, MATN1, LAPTM5, SS18L1, FH, KANSL3, IL4, ZAP70, EXO1, SEMA4C, SERINC2, FABP3, ADRA2B, ANKRD39, WDR64, TAF4, RAD50, IL5, KMO, ITPRIPL1, FNIP1, MRPS5, TMEM127, ZNF2, ADRM1, PARP8, GATA5, CDH4, PLD5, RGS7, GPAT2, STK32A, FER1L5, IL13, SCGB3A2, KIAA0232, PDLIM4, SNRNP200, RBBP8NL, DUSP2, FAM178B, PUM1, GRPEL1, RPS21, BLOC1S4, JAKMIP2, TBC1D14, MAL, IL3, SPINK1

Column: 12864_2018_5385_MOESM6_ESM.xlsx-Table_S1-Unnamed_4
Caption: within or overlapped with the regions nearby these SNPs (< 1 Mb) (Additional file **6**)  Table S1. The features of genes based on GRAMMAR-GC. (XLSX 20 kb)
Genes (156): OXSR1, HINT1, MYD88, KIAA0319, TDP2, DACT3, IFI6, SPINK5, CTDSPL, ANKRD66, ATP5IF1, GNL1, SNRPD2, ADGRF5, CEP44, EYA3, GMNN, DDR1, SLC1A5, ARHGAP35, FAM76A, ADAMTS19, PHACTR4, NPAS1, MINAR2, VILL, PPP1R8, EML2, PTGIR, GJD4, RARB, GPR4, MEP1A, DLEC1, ATAT1, STX12, CCDC8, ACAA1, DEF6, TAF11, PGLYRP1, TCF19, TRIM39-RPP21, TEAD3, CHSY3, ADGRF1, STRN4, QPCTL, ZNF76, PACSIN1, SLC22A14, FKRP, ALDH5A1, TRIM31, TULP1, DNAJC8, DPYSL3, JAKMIP2, GTF2H4, FBXO8, PNMA8A, TCP11, POU5F1, HPGD, CDH11, AHDC1, TMEM160, MED18, PLCD1, PRKD2, CD2AP, PTAFR, CCDC61, CALM3, GAD2, GOLGA4, NRM, SIX5, ABCF1, MDC1, XYLB, DHX16, FGR, TAF12, PPARD, C6orf15, HIF3A, TUBB, RPA2, VARS2, TRNAU1AP, FZD8, CYP39A1, FOXA3, PSORS1C2, DMPK, SNRPC, CDC42SE2, RIPOR2, FLOT1, OPA3, GNG8, TRIM10, SPINK1, ANKS1A, STK32A, GIPR, LYRM7, RCC1, SESN2, ITGA9, DMWD, CARMIL1, TNFRSF21, PRR3, SCGB3A2, TRIM26, IGFL1, TRIM15, MRPS18B, PLA2G7, SCUBE3, BLTP3A, RPL10A, PPP1R18, GPLD1, ACOT13, SLC25A27, PPP1R10, RCAN2, SPINK6, IER3, SMPDL3B, SPDEF, TOP2B, SLC22A13, RSPH6A, FANCE, XKR8, FNIP1, MYPOP, GLRA3, AP2S1, NOVA2, TRIM40, SFTA2, SYMPK, ACSL6, MYO3A, THEMIS2, PPP5C, CCHCR1, TDRD6, WASF2, CDSN, NANOS2
